Paper: PMC11421352
Gene lists read by software from the paper's tables and supplementary files (Rummagene). Names were converted to human gene symbols, whatever the organism studied; row order is not kept.

Column: main.nxml-Table_3-Antibody_Designation
Genes (5): ALPL, FUT4, NANOG, PCNA, POU5F1
